Paper: PMC7400093
Gene lists read by software from the paper's tables and supplementary files (Rummagene). Names were converted to human gene symbols, whatever the organism studied; row order is not kept.

Column: biomedicines-08-00183.nxml--Primer
Caption: USA and 200 nM of each specific primer (Invitrogen, Life Technologies, Carlsbad, CA, USA) (**Table 2**)  List of primers used in this studyGAPDHReverseHAS2HAS3HYAL1HYAL2CD44BRCA1BRCA2
Genes (8): HYAL2, HAS2, GAPDH, CD44, BRCA2, BRCA1, HYAL1, HAS3
